Paper: PMC8887085
Source: Rummagene, which extracts columns of genes from supplementary tables. Genes are given as human symbols even where the study used another organism, and not in the table's order.

Column: 13039_2022_Article_584.nxml--Gene
Caption: The SNP array showed a female fetus with a 6.34 Mb duplication (arr[hg38]20p**1**)  Eleven OMIM documented genes and related diseases within the microduplication of 20p13p12.2 regionPRNPPCNAPROKR2MCM8FERMT1BMP2PLCB1PLCB4SNAP25MKKSJAG1
Genes (11): PRNP, FERMT1, MKKS, SNAP25, PROKR2, PLCB1, JAG1, PLCB4, BMP2, PCNA, MCM8
